Paper: PMC5366906
Source: Rummagene, which extracts columns of genes from supplementary tables. Genes are given as human symbols even where the study used another organism, and not in the table's order.

Column: srep45291-s3.xls-Sheet1-Title
Caption: Supplementary Table 3
Genes (11): CYC1, GAPDH, GPI, LDHB, NDUFC2, NDUFS3, NDUFS6, NDUFV2, PGAM2, PKM, TPI1

Column: srep45291.nxml--Gene_symbol
Caption: The top 10 up-regulated and down-regulated proteins in the high-FE pigs were listed in **Table 1**  List of the top 10 up-regulated and 10 down-regulated DEPs between high-and low-FE pigsCLYBLLOC100621639LMAN1KRT75KRT10IGHGKRT1KRT5MAP2K6PAFAH1B1STAC3PCSsc.3881CMBLALDH1A1SNTB1LMP2LMNADNASE1L1Uncharacterized protein
Genes (16): ALDH1A1, CLYBL, CMBL, DNASE1L1, KRT1, KRT10, KRT5, KRT75, LMAN1, LMNA, MAP2K6, PAFAH1B1, PC, PSMB9, SNTB1, STAC3
